Paper: PMC5874799
Gene lists read by software from the paper's tables and supplementary files (Rummagene). Names were converted to human gene symbols, whatever the organism studied; row order is not kept.

Column: nihms951651.nxml--Cytokine
Caption: association of the levels of 30 cytokines with grade ≥2 RE is shown in **Table 3**  The association of the levels of 30 cytokines with grade ≥2 RE in 129 NSCLC patients in univariate analysis (cytokine levels are log-transformed)OR(95%CI)EGFEotaxinFractalkineGCSFGMCSFIFNIL-10IL-12p40IL-12p70IL-13IL-15IL-17IL-1IL-1rIL-2IL-4IL-5IL-6IL-7IL-8IP10MCP1MIP1sCD40LTGFTNFVEGFTGF1
Genes (17): IL15, IL10, IL1B, IL5, IL17A, CSF3, IL6, IL2, CCL2, IL7, VEGFA, TNF, IL4, IFNA1, CSF2, EGF, IL13
